Paper: PMC8961905
Source: Rummagene, which extracts columns of genes from supplementary tables. Genes are given as human symbols even where the study used another organism, and not in the table's order.

Column: 12864_2022_Article_8462.nxml--gene
Caption: was extracted using RNA-easy Isolation Reagent (Vazyme, Nanjing, China) following the manufacturer’s instructions. Then, **5**  Primer sequences used for gene expression analysisTOP2APHC2BUB1BDDR2KLF13RYR2GAPDH
Genes (20): GABBR2, HSPB6, DNAJC22, FBXL13, GPR21, C2, CDH13, SACK1D, SMIM10L2B, GLP2R, BPIFB2, SLC16A2, SRSF12, F12, NPC1L1, RASGRF1, ADM2, CENPA, NRG1, DPYSL4

Column: 12864_2022_Article_8462.nxml--Gene
Genes (57): PTPMT1, USP1, ERLIN2, GBP4, PHC2, BUB1B, ABI2, SPG7, LATS2, KLF13, KIAA1143, HMGCS1, FAHD1, DHCR7, SWT1, SC5D, TNC, ARL2BP, ALG11, ZC3H13, PYGO2, FBXO16, ENC1, BMI1, DNMBP, FOXO6, KLF12, EID3, RYR2, AMOTL1, PDF, A2M, DNAJB6, GRAMD4, DDR2, VSIG4, TCF4, NCK1, ZNF100, FOXP1, GCOM1, ARL13B, TASOR2, TOP2A, KLHL15, ZNF592, TMF1, NAV1, SGMS2, TMEM60, CARD6, CHGB, FCGR3A, TTYH3, NUDT16, APOB, DYRK2

Column: 12864_2022_Article_8462.nxml--symbol
Genes (7): KLF13, PHC2, GAPDH, RYR2, TOP2A, BUB1B, DDR2
